Gene lists read by software from the paper's tables and supplementary files (Rummagene). Names were converted to human gene symbols, whatever the organism studied; row order is not kept.

Genes (10): ATP5F1C, DLG1, NEB, NRIP1, PARD3, PTPN22, SGMS1, SMO, TET2, TNC
Column: 41065_2021_202_MOESM1_ESM.docx-0-Gene
Caption: information and statistical difference level between two comparisons have been listed in the Table **S1**  Additional file 1: Table S1. The most significant dysregulated genes identified from transcriptional profiling. Table S2. The GO terms including BP, CC and MP from the dysregulated genes. Table S3. Genes perturbed in each individual specimen by PEEPs algorithm. Table S4. Primer used in qRT-PCR

Genes (15): ATP5F1C, DLG1, GPBP1, MAP3K5, NEB, NRIP1, PARD3, PTPN22, RYK, SGMS1, SLC8A1, SMO, TET2, TNC, WDR7
Column: 41065_2021_202_MOESM1_ESM.docx-3-Gene

Paper: PMC8495917
